Source: Rummagene, which extracts columns of genes from supplementary tables. Genes are given as human symbols even where the study used another organism, and not in the table's order.

Genes (808): ABCA1, ABCA4, ABLIM1, ABTB2, ACSBG1, ACSS1, ACTB, ACTG1, ACTR3B, ACVR2A, ADAMTS6, ADAMTS9, ADAMTSL3, ADARB2, ADCY2, ADCY8, ADGB, ADGRL2, ADGRL3, ADGRV1, AFDN, AFF2, AFF3, AGAP1, AGBL1, AGBL4, AGT, AHCYL1, AKAP12, ALDH1L1, ANGPT1, ANKFN1, ANKRD10, ANKS1B, ANOS1, APCDD1, APOE, APOLD1, APOO, AQP1, AQP4, ARAP2, ARHGAP24, ARHGAP31, ARHGEF26, ARHGEF4, ARMC3, ARRDC4, ASCL1, ASPM, ASTN2, ATAD2, ATP1A2, ATP2C2, ATRNL1, AUTS2, BAIAP2L1, BAMBI, BCAS1, BCL11A, BEST3, BICC1, BMPER, BMPR1B, BOC, BRCA1, BRINP3, BRIP1, C1orf198, C21orf58, C8orf34, CA10, CA12, CABLES1, CACHD1, CACNA1A, CACNA1B, CACNA2D1, CACNB2, CADM2, CADPS, CALN1, CAMK2D, CAMK2G, CAMSAP2, CARHSP1, CARMIL1, CBFA2T2, CCBE1, CCDC175, CCDC178, CCDC30, CCN1, CCN2, CCND2, CCSER1, CD38, CD44, CD82, CD9, CDC25C, CDH12, CDH18, CDH20, CDH23, CDH4, CDK18, CDK6, CDON, CDYL, CELF4, CELSR1, CENPE, CENPF, CENPK, CENPP, CEP126, CEP128, CEP152, CEP83, CFAP210, CFAP299, CFAP43, CFAP44, CFAP46, CFAP47, CFAP54, CFAP61, CFAP70, CHD7, CHRM3, CHST11, CIT, CLIC6, CLIP2, CLMP, CLSTN2, CLU, CLVS1, CNN3, CNR1, CNTLN, CNTN1, CNTN5, CNTNAP2, CNTNAP3B, CNTNAP4, CNTNAP5, COL11A1, COL20A1, COL21A1, COL5A1, COLEC12, COLGALT2, CORO1C, CPLX2, CRACD, CREB5, CRHR2, CRYAB, CSGALNACT1, CSMD1, CSMD3, CST3, CTNNA2, CTNNA3, CTXND1, CUX2, DAAM2, DAB1, DACH1, DACH2, DAPK2, DCC, DCDC1, DCLK1, DCLK2, DDAH1, DEPDC1B, DGKG, DGKH, DHFR, DIAPH3, DIO2, DISC1, DISP3, DLEU7, DLGAP1, DLGAP2, DLL1, DLL3, DLX1, DNAAF1, DNAH11, DNAH12, DNAH6, DNAH7, DNAH9, DNAI4, DNAJC1, DNM3, DOCK10, DOK5, DOK6, DPF3, DPP10, DPP6, DPYD, DSCAM, DSCAML1, DSEL, DTHD1, DTNA, DYNLT5, ECE1, EEF1A1, EEF2, EEPD1, EGFR, ELAPOR1, ELAVL2, ELAVL4, ELL2, ELMO1, ELOVL5, EMID1, EML6, ENOX1, ENPP6, ENTREP1, EOMES, EPB41L2, EPB41L3, EPHA3, EPHA5, EPHA6, EPHB1, EPN2, ERBB4, ERC2, ESRRG, ETNPPL, ETV1, EZH2, F3, FA2H, FABP7, FAM171B, FAT3, FBN2, FBXL7, FBXO32, FGD4, FGF12, FGF13, FGF14, FGFR2, FHAD1, FHIP1A, FHOD3, FNDC1, FOS, FOSL2, FOXN4, FOXO1, FOXP2, FRAS1, FREM1, FRMD4A, FRMD4B, FRMD5, FRMPD2, FRMPD4, FSTL1, FSTL5, FTH1, FUT8, FYN, GABBR2, GABRB1, GAD1, GAD2, GALNT10, GALNT13, GALNT15, GALNT16, GALNT17, GALNTL6, GAPDH, GAREM1, GAS1, GFAP, GINS3, GJA1, GLCCI1, GLI2, GLI3, GLIS3, GLUD1, GLUL, GNAS, GPC4, GPC5, GPR137C, GPR156, GPR17, GPR39, GPX3, GRAMD1B, GRAMD2B, GRIA1, GRIA2, GRIA4, GRID1, GRIK1, GRIK2, GRIK3, GRIK4, GRIN2A, GRIN2B, GRK5, GRM3, GRM5, GRM7, GSE1, GSG1L, GTSE1, HDAC9, HECW1, HES6, HIP1, HIVEP3, HLA-E, HMGB2, HMGCS1, HOPX, HS6ST2, HS6ST3, HSP90AA1, HSPA9, HSPB1, HSPB8, HSPH1, HTR2C, HUNK, HYDIN, ID2, ID4, IGFBP5, IGFBP7, IGSF9B, IL1RAPL2, ILDR2, IQGAP2, ITGA2, ITGA6, ITGA7, ITPKB, ITPR2, IVNS1ABP, JAG1, KALRN, KAT2B, KAZN, KCNB2, KCND2, KCND3, KCNH8, KCNIP1, KCNIP4, KCNK10, KCNK2, KCNN3, KCNQ3, KCTD1, KCTD16, KHDRBS2, KHDRBS3, KIAA1217, KIAA2012, KIF11, KIF13A, KIF15, KIF18B, KIF26B, KIF4A, KIRREL3, KLHL29, KLHL4, KNL1, LAMA1, LAMA2, LAMA3, LAMB1, LDLRAD3, LGI1, LHFPL3, LHFPL6, LIMCH1, LIMD1, LINGO2, LIPG, LMX1A, LPAR1, LRIG1, LRP1B, LRP8, LRRC3B, LRRC4C, LRRC7, LRRC9, LRRIQ1, LRRN1, LRRTM3, LRRTM4, LTBP1, LUZP2, LYN, LYPD6, LZTS1, MACROD2, MAGI1, MAML2, MAML3, MAP1B, MAP3K1, MARCKS, MARCKSL1, MAST4, MBP, MCC, MCTP1, MDGA2, MED12L, MEF2C, MEGF11, MELK, MERTK, MGAT4C, MID1, MIS18BP1, MKI67, MLLT3, MMD2, MMP16, MMS22L, MN1, MOB3B, MOXD1, MPPED1, MSRA, MT-ATP6, MT-CO1, MT-CO2, MT-CO3, MT-CYB, MT-ND1, MT-ND2, MT-ND3, MT-ND4, MT-ND4L, MT-ND5, MTSS1, MTUS2, MXD1, MYO1D, MYO5C, MYT1, MYT1L, NALF1, NAMPT, NAV2, NCAPG, NCKAP5, NCOR2, NEBL, NEDD4L, NEK11, NEK5, NELL1, NELL2, NFASC, NHSL1, NIN, NKAIN1, NKAIN2, NKAIN3, NKD1, NMNAT2, NNAT, NOL4L, NOVA1, NPAS2, NPAS3, NR3C2, NR4A2, NR4A3, NRG1, NRG3, NRP1, NRXN3, NT5DC1, NTM, NTN1, NTRK2, NUSAP1, NWD1, NXPH1, OGFRL1, OLIG1, OPCML, OPHN1, OSBPL11, P3H2, PACRG, PAK3, PAK5, PALLD, PARD3B, PBX3, PCDH15, PCDH7, PCDH9, PCGF5, PCLO, PCSK6, PDE1A, PDE4B, PDE4D, PDE4DIP, PDGFD, PDGFRA, PDGFRB, PDZD2, PDZRN3, PEA15, PEBP1, PELI2, PFKFB2, PFKFB3, PHACTR2, PHYHIPL, PIK3R1, PIP5K1B, PITPNC1, PKP4, PLAGL1, PLCB1, PLCB4, PLCG2, PLCH1, PLD1, PLD5, PLEKHA7, PLP1, PLPPR1, PLXDC2, PLXNA2, PLXNA4, PLXNC1, PMP2, POLQ, POLR2F, POU2AF1, POU6F2, PPFIA1, PPFIA2, PPP1R16B, PPP1R17, PRAG1, PRDM16, PREX2, PRMT9, PRR16, PRSS12, PSD3, PTH2R, PTMA, PTN, PTPRD, PTPRE, PTPRM, PTPRN2, PTPRT, PTPRZ1, RAI14, RALGAPA2, RAPGEF1, RASGEF1B, RASGRP1, RBFOX1, RBFOX3, RBM20, RBM47, RBMS1, RBMS3, RETREG1, RFC3, RFX4, RGMA, RGS20, RGS6, RGS7, RIMBP2, RIMS2, RIPOR2, RNF144A, RNF19A, ROBO2, ROR2, RORA, RPGR, RPL10, RPL11, RPL13, RPL13A, RPL15, RPL19, RPL28, RPL29, RPL32, RPL4, RPL6, RPL8, RPLP0, RPLP1, RPLP2, RPS11, RPS15, RPS19, RPS2, RPS23, RPS24, RPS4X, RPS6, RPS8, RPS9, RRM2, RSPO2, RTN1, RUNX1T1, RYR3, S100B, SAMD4A, SASH1, SATB2, SCN1A, SDC3, SEL1L3, SEMA3C, SEMA4D, SEMA5A, SEMA6A, SEMA6D, SERINC5, SESN3, SETBP1, SETD7, SEZ6, SEZ6L, SFRP1, SFXN5, SGCD, SGCZ, SGK1, SGK3, SH3D19, SH3KBP1, SH3RF3, SHISA9, SHROOM3, SHROOM4, SHTN1, SIPA1L2, SIRT2, SLA, SLAIN1, SLC13A4, SLC16A10, SLC16A12, SLC1A2, SLC1A3, SLC22A23, SLC23A2, SLC24A2, SLC24A3, SLC25A18, SLC25A33, SLC2A13, SLC2A3, SLC39A11, SLC44A1, SLC44A5, SLC4A4, SLC6A11, SLC7A11, SLC8A1, SLCO1C1, SLCO3A1, SLCO5A1, SLIT1, SLIT2, SLIT3, SMC4, SMOC1, SNCAIP, SNED1, SNTG1, SNTG2, SORBS2, SORCS3, SOX11, SPAG1, SPAG17, SPARCL1, SPATA17, SPATA6, SPC25, SPEF2, SPON1, SPRED1, SPRED2, SRRM4, SSTR2, ST8SIA2, ST8SIA5, STEAP1B, STMN1, STMN2, STXBP6, SULF1, SULF2, SVIL, SYAP1, SYN3, SYNE2, SYT1, TAFA2, TBC1D1, TBC1D10A, TEKT1, TENM2, TENM4, TFDP2, TFRC, TGFB2, THRB, TIMP3, TJP1, TLK1, TMEM108, TMEM117, TMEM132B, TMEM132C, TMEM132D, TMEM163, TMEM232, TMSB10, TMSB4X, TMTC1, TNC, TNIK, TNK2, TNR, TNS3, TOP2A, TOX3, TPD52L1, TPM1, TRMT9B, TRPM3, TSC22D1, TTR, TTYH2, TTYH3, TUBA1A, TUBA1B, TUBB, TUBB2B, TXNRD1, UBC, UNC5D, UST, VAT1L, VAV3, VIM, VWA3A, WDR49, WLS, WSCD1, WWC1, WWC2, WWTR1, XKR4, XYLT1, ZBBX, ZEB1, ZEB2, ZFP36L1, ZFPM2, ZMIZ1, ZNF365, ZNF423, ZNF521, ZNF536, ZNF804A, ZNG1E, ZNRF3
Column: 41467_2022_34975_MOESM4_ESM.xlsx-Supplementary_Data_6-Unnamed_19
Caption: resolve cell type diversity during human prenatal gliogenesis, we generated a snRNA-seq dataset from **1**  Supplementary Data 1-11

Genes (476): ABCA1, ACAP3, ACAT2, ACSBG1, ADAMTS17, ADAMTS6, ADARB2, ADGRV1, AFAP1L2, AGBL4, AHCYL1, AIF1L, ANGPT1, ANK2, ANKRD10, ANKS1B, ANOS1, APOE, AQP4, ARHGEF26, ARPP21, ASCL1, ATCAY, ATP10B, ATP8A2, ATRNL1, AUTS2, B3GLCT, BCAS1, BCL11A, BMPER, BOC, BTAF1, C10orf90, C8orf34, CA10, CACHD1, CACNA1A, CACNA1B, CACNA1C, CACNA2D3, CACNB2, CACNB4, CALN1, CAMK2D, CAMK2G, CARMIL1, CCBE1, CCND2, CCSER1, CD38, CD82, CD9, CDH12, CDH20, CDK18, CDK6, CDON, CDYL, CECR2, CELF2, CELF4, CEP83, CHD7, CHRM3, CHST11, CLMP, CLSTN2, CLU, CNTN1, CNTN4, CNTN5, CNTNAP2, CNTNAP4, CNTNAP5, COL20A1, COL4A2, COL9A1, CPE, CRB1, CREB5, CSMD3, CUX2, DAAM2, DACH1, DCLK1, DCLK2, DENND2A, DGKG, DGKH, DISC1, DLGAP2, DLL1, DLL3, DNAH14, DNM3, DOCK10, DOK6, DPF3, DPP10, DPP6, DPY19L1, DPYD, DSCAM, DSCAML1, DST, DYNC1I1, EDIL3, EEPD1, EFNA5, EGFR, EGR1, ELOVL5, ENPP6, ENTREP1, EPB41L2, EPB41L3, EPHA3, EPHA5, EPHA6, EPN2, ERBB4, ETV1, EVA1C, EYS, EZR, FA2H, FADS2, FAM13C, FAT1, FAT3, FDFT1, FDPS, FGF12, FGF13, FGF14, FOCAD, FOXN3, FOXO1, FOXP2, FRMD4A, FRMD4B, FRMD5, FRMPD4, FSTL5, FYN, GABBR1, GABRB1, GABRB2, GABRG3, GAD1, GALNT10, GALNT13, GALNT16, GALNT17, GALNTL6, GALR1, GARNL3, GFAP, GHR, GINS3, GJA1, GLCCI1, GLI3, GLIS3, GLUD1, GLUL, GPC5, GPR156, GPR17, GPR39, GRAMD1B, GRAMD2B, GRIA1, GRIA4, GRIK2, GRIK3, GRIN2B, GRIP1, GRIP2, GRK3, GRM3, GRM5, GRM7, H2AC6, H2BC18, HIP1, HMGCR, HMGCS1, HOPX, HS2ST1, HS6ST2, HS6ST3, HSP90AA1, HSPB1, HUNK, ID2, ID4, IDI1, IGFBP5, IGSF9B, IL1RAP, IL1RAPL1, IL1RAPL2, ILDR2, INSIG1, IQCJ-SCHIP1, IQGAP2, ITGA6, ITPR2, JAG1, KAZN, KCNB2, KCNC2, KCND3, KCNH7, KCNH8, KCNIP1, KCNIP4, KCNN3, KCNQ3, KCNQ5, KCNS3, KCTD16, KHDRBS2, KIAA1217, KIF13A, KIRREL3, KLHL1, KLHL4, LAMA1, LDLR, LDLRAD3, LGR6, LHFPL3, LIFR, LINGO2, LIPG, LRIG1, LRP8, LRRC3B, LRRC4C, LRRC7, LRRN1, LSS, LYN, MACROD2, MAML3, MAP3K1, MARCHF1, MBP, MCC, MDGA2, MEF2C, MEGF11, MEIS1, MEIS2, MERTK, MFGE8, MGAT4C, MLLT3, MMD2, MMP16, MMS22L, MOB3B, MOXD1, MSMO1, MT-CO3, MT-ND1, MT-ND3, MTSS1, MVD, MYO16, MYO5C, MYT1, MYT1L, NAV2, NCAN, NCKAP5, NCOR2, NEBL, NEDD4L, NELL1, NETO2, NFASC, NHSL1, NKAIN2, NKAIN3, NMNAT2, NPAS3, NR4A1, NR4A2, NRG1, NRP1, NRXN3, NTRK2, NXPH1, OGFRL1, OLIG1, OPCML, OPHN1, OSBPL3, P4HA1, PACRG, PAK3, PALMD, PCDH11X, PCDH15, PCLO, PCSK2, PDE1A, PDGFRA, PDGFRB, PDZRN3, PER1, PFKFB3, PITPNC1, PKP4, PLAGL1, PLCB1, PLCB4, PLCE1, PLCG1, PLCG2, PLP1, PLPPR1, PLXNA2, PLXNC1, PNPLA3, POLR2F, PPFIA2, PPP1R16B, PPP4R3A, PREX2, PRICKLE2, PRKG1, PRMT8, PRMT9, PRR16, PRSS12, PTPRD, PTPRZ1, R3HDM1, RALGAPA2, RALYL, RANBP2, RAPGEF1, RBFOX1, RFX4, RGMA, RGS20, RGS6, RGS7, ROBO1, ROBO2, ROR1, RORA, RUNX1T1, RYR2, SATB2, SCD, SCN1A, SEMA3C, SEMA4D, SEMA5A, SERINC5, SEZ6L, SFXN5, SGCD, SGCZ, SGK1, SH3D19, SH3KBP1, SH3PXD2B, SH3RF1, SH3RF3, SHANK2, SHISA6, SHISA9, SHROOM4, SIPA1L3, SIRT2, SLC16A10, SLC1A1, SLC1A2, SLC1A3, SLC24A2, SLC24A3, SLC25A33, SLC25A48, SLC2A13, SLC35F3, SLC44A1, SLC44A5, SLC4A4, SLC6A11, SLC7A11, SLCO1C1, SLIT1, SMOC1, SMURF2, SNTG1, SORBS1, SORBS2, SORCS1, SORCS2, SORCS3, SOX11, SOX6, SPARCL1, SPATA6, SPOCK3, SPON1, SPRED2, SREBF2, SRRM4, ST18, ST8SIA5, STARD13, SULF2, SVIL, SYAP1, SYBU, SYN3, SYNE2, SYNPR, SYT1, TAFA1, TAFA2, TBC1D10A, TENM2, TENM3, TFRC, THRB, TIMP3, TLE1, TLK1, TMEM108, TMEM132C, TMEM132D, TMEM163, TMTC2, TNC, TNR, TNS1, TNS3, TOB2, TRIM9, TSHZ2, TTC19, TTYH1, UNC5D, USP36, USP54, USP6NL, UST, VAV3, VEGFA, VIM, VPS37B, WDR49, WSCD1, XKR4, XYLT1, ZCCHC24, ZEB1, ZFAND5, ZMIZ1, ZNF365, ZNF385B, ZNF385D, ZNF536, ZNF804A, ZNF804B, ZNG1E, ZSWIM6
Column: 41467_2022_34975_MOESM4_ESM.xlsx-Supplementary_Data_6-Unnamed_23
Caption: resolve cell type diversity during human prenatal gliogenesis, we generated a snRNA-seq dataset from **1**  Supplementary Data 1-11

Genes (1474): AAK1, AASS, ABCC4, ABHD18, ABHD2, ABI1, ABLIM1, ACAP2, ACAP3, ACSBG1, ACSL3, ACSS1, ACSS3, ACTB, ACTG1, ACTN2, ACVR2A, ACYP2, ADAM19, ADAM22, ADAMTS6, ADAMTSL3, ADD3, ADGRB1, ADGRB3, ADGRG6, ADGRL2, ADGRL3, ADGRV1, ADM, AFAP1, AFF1, AFF2, AFF3, AFG1L, AGAP1, AGBL4, AGFG1, AGO3, AGPAT4, AHCYL2, AK4, AKAP13, AKAP6, AKT2, ALCAM, ALDH1L1, AMBRA1, ANAPC1, ANK2, ANK3, ANKFN1, ANKRD10, ANKRD30BL, ANKS1B, ANLN, ANO6, ANTXR1, ANTXR2, AP1S2, APBB2, APC, APOLD1, APOO, AR, ARAP2, ARHGAP11A, ARHGAP12, ARHGAP17, ARHGAP21, ARHGAP24, ARHGAP31, ARHGAP32, ARHGAP33, ARHGAP42, ARHGEF12, ARHGEF26, ARHGEF3, ARHGEF6, ARHGEF7, ARHGEF9, ARID1B, ARID5B, ARK2C, ARL17B, ARMH1, ASAP1, ASIC1, ASPM, ASRGL1, ASXL3, ATAD2, ATAD5, ATCAY, ATF4, ATP13A4, ATP1A2, ATP1B1, ATP1B2, ATP1B3, ATP2C2, ATP5F1E, ATP5MG, ATP8A2, ATXN1, AURKA, AUTS2, B3GLCT, BAIAP2L1, BANF1, BASP1, BAZ2B, BBOX1, BBS2, BBS9, BCAN, BCAS3, BCHE, BCL11A, BCL11B, BCL2, BCOR, BCR, BEND7, BIRC5, BMAL1, BMP2K, BMPR1A, BMPR1B, BNIP3, BOC, BRCA1, BRCA2, BRINP3, BRIP1, BTBD9, BTG2, BUB1, BUB1B, C10orf90, C12orf57, C14orf132, C1orf159, C21orf58, C8orf34, C9orf72, CA12, CA8, CACNA1A, CACNA1C, CACNA1E, CACNB2, CACNB4, CACNG8, CADM2, CADPS2, CALM3, CALN1, CAMK2B, CAMK2D, CAMKMT, CARHSP1, CARMIL1, CASK, CAST, CBFB, CBLB, CBX1, CCDC112, CCDC146, CCDC150, CCDC175, CCDC18, CCDC200, CCDC3, CCDC80, CCNB1, CCND1, CCND3, CCNF, CCNI, CCSER1, CCT7, CD24, CD38, CD44, CD82, CD9, CDC14A, CDC14B, CDC25B, CDC25C, CDC42BPA, CDC42EP4, CDCA2, CDCA7, CDCA7L, CDCA8, CDH10, CDH11, CDH12, CDH13, CDH20, CDH23, CDH4, CDHR3, CDK1, CDK14, CDK5R1, CDK6, CDK8, CDON, CDYL, CECR2, CELSR1, CEMIP, CEMIP2, CENPE, CENPF, CENPI, CENPK, CENPO, CENPP, CENPU, CENPV, CEP128, CEP135, CEP152, CEP83, CEP85, CERS6, CERT1, CFAP54, CFL1, CFLAR, CHAF1A, CHCHD2, CHD3, CHD6, CHD7, CHD9, CHDH, CHEK1, CHEK2, CHIC2, CHKA, CHN1, CHRDL1, CHST10, CHST11, CHST7, CHST9, CHSY3, CIP2A, CIT, CKAP2, CKAP2L, CKAP5, CLASP2, CLIP1, CLIP2, CLMP, CMYA5, CNIH3, CNKSR3, CNR1, CNTN3, CNTNAP3B, CNTNAP5, COL11A1, COL4A1, COL4A2, COL4A6, COLGALT2, CORO2B, COX7C, CPEB4, CPLX2, CPT1A, CRB2, CREB5, CREM, CRHR2, CRMP1, CRPPA, CSGALNACT1, CSMD1, CSMD2, CSMD3, CSPG5, CSRP2, CTCF, CTNNA2, CTNNA3, CTNND2, CTTNBP2, CXADR, CYBRD1, D2HGDH, DAAM1, DAAM2, DACH1, DAPK2, DBF4B, DBN1, DBX2, DCC, DCLK1, DCLK2, DCX, DDAH2, DDX17, DDX39A, DENND2A, DENND2B, DENND4A, DENND6B, DEPDC1B, DERA, DGKB, DGKG, DGKH, DHFR, DHRS3, DHRSX, DIAPH3, DIP2B, DIP2C, DIRAS2, DISC1, DIXDC1, DKK3, DLG1, DLG2, DLGAP1, DLGAP5, DLL3, DMD, DNA2, DNAH11, DNAH14, DNAH7, DOCK1, DOCK10, DOCK4, DOK5, DPF3, DPH6, DPP10, DPP6, DPP8, DPY19L3, DPYSL2, DPYSL3, DPYSL5, DSCAM, DSEL, DST, DTL, DTNA, DUSP10, DUSP16, DUSP6, DYNC1I1, DYNLL1, DYNLT1, E2F3, ECE1, ECT2, EDA, EDF1, EEF1A1, EEF1A2, EEF1B2, EEF1D, EEF2, EEPD1, EFCAB11, EFNB2, EFR3B, EGFR, EGR1, EID1, EIF1, EIF2AK3, EIF3L, EIF4A2, EIF4G2, EIF4G3, ELAVL2, ELAVL3, ELF1, ELL2, ELP4, EMID1, EML1, EML4, EMP2, ENC1, ENOSF1, ENOX1, ENTPD1, EPB41L2, EPB41L3, EPHA3, EPHA5, EPHA6, EPHA7, EPHB1, EPHB2, EPM2A, EPN2, EPS8, ERBB4, ERCC6L2, ERH, ESPL1, ESRRG, ETV1, ETV5, ETV6, EVI5, EVL, EXO1, EXOC6, EXOC6B, EXPH5, EYA2, EZH2, EZR, F2R, FABP5, FABP7, FADS1, FADS2, FAM107A, FAM110B, FAM135B, FAM171A1, FAM171A2, FAM171B, FAM222B, FAM227A, FANCA, FANCD2, FARS2, FAT3, FAU, FAXDC2, FBLN1, FBXL17, FBXL2, FBXL4, FCHSD2, FGD4, FGF1, FGF12, FGF13, FGFR1, FHIT, FHOD3, FMNL2, FMNL3, FNDC3B, FOCAD, FOXG1, FOXJ3, FOXN3, FOXN4, FOXP1, FOXP2, FREM1, FREM2, FRMD4A, FRMD4B, FRMD5, FRS2, FSD1L, FSTL1, FSTL5, FTCDNL1, FTH1, FTL, FTO, FYN, FZD8, FZR1, GABBR1, GABRB1, GAD1, GALNT10, GALNT16, GALR1, GAP43, GAPDH, GAS1, GAS2L3, GATM, GBE1, GINS1, GJC1, GLCCI1, GLDC, GLI3, GLIS3, GNA12, GNAI1, GNAO1, GNAS, GNAZ, GNG4, GNG7, GOLIM4, GPC1, GPC5, GPCPD1, GPD2, GPHN, GPI, GPM6A, GPR156, GPR158, GPR37L1, GPR39, GPX4, GRAMD1B, GRB10, GRB14, GRIA2, GRIA3, GRIA4, GRID1, GRID2, GRIK1, GRIK2, GRIK4, GRIN2A, GRIN2B, GRK5, GSE1, GSG1L, GSTP1, GTSE1, GULP1, H1-10, H2AC6, H2AX, H2AZ1, H4C3, HBP1, HDAC9, HDGF, HECW1, HEG1, HELZ, HES4, HES6, HHIP, HIBADH, HIBCH, HINT1, HIP1, HIP1R, HIVEP1, HJURP, HLCS, HMGB2, HMGCS1, HMGN2, HMGN3, HNRNPA0, HNRNPA1, HNRNPA2B1, HNRNPAB, HOPX, HRH1, HS2ST1, HS6ST2, HS6ST3, HSBP1, HSPA13, HSPA4L, HSPH1, HUNK, HYDIN, ID4, IGDCC4, IGF1R, IGF2BP1, IGF2BP2, IGSF21, IGSF3, IGSF9B, IKZF2, IL17D, IL17RB, ILDR2, IMMP2L, INCENP, IQGAP2, IQGAP3, ITCH, ITFG1, ITGA2, ITGA7, ITPR1, ITPR2, JAG1, JAK2, JARID2, JMJD1C, JMY, JPH1, JPT1, KANK1, KANSL1L, KAT2B, KAZN, KCNB2, KCND2, KCND3, KCNH7, KCNIP1, KCNJ6, KCNK10, KCNMA1, KCNN2, KCNN3, KCNQ3, KCNQ5, KCTD16, KCTD8, KDM3A, KDM4C, KDM7A, KHDRBS2, KIAA1671, KIAA1958, KIF11, KIF14, KIF15, KIF18A, KIF18B, KIF1A, KIF20B, KIF21A, KIF22, KIF23, KIF24, KIF26B, KIF2C, KIF4A, KIF5A, KIF5C, KIFC1, KIRREL3, KIZ, KLF12, KLF13, KLF6, KLHDC8A, KLHL13, KLHL29, KLHL4, KMT2C, KNL1, KNTC1, KPNA2, KREMEN1, KSR1, LAMA1, LAMA3, LARGE1, LDB2, LDLR, LDLRAD3, LGI1, LGR4, LGR6, LHFPL3, LHFPL6, LHPP, LHX2, LIMA1, LIMK2, LINGO1, LIPG, LMNB1, LMNB2, LPCAT1, LPP, LRBA, LRIG1, LRIG3, LRP1, LRP1B, LRP2BP, LRP4, LRRC3B, LRRC4C, LRRC7, LRRFIP1, LRRIQ1, LRRN1, LRRTM3, LRRTM4, LSAMP, LTBP1, LTBP4, LUZP2, LYPLAL1, MACROD2, MAGI1, MAMDC2, MAML2, MAN2A1, MAP1B, MAP2K5, MAP3K1, MAP4K4, MAP6, MAPK10, MAPK1IP1L, MAPT, MARCKS, MARCKSL1, MARK3, MAT2A, MAZ, MBD3, MBD5, MBNL2, MBOAT2, MCC, MCM10, MCUB, MECOM, MEF2C, MEGF11, MEIS1, MEIS2, MELK, MERTK, MEST, METTL15, METTL25, METTL8, MFF, MFGE8, MGA, MGAT4C, MGAT5, MGLL, MID1, MIS18BP1, MKI67, MKLN1, MLLT11, MMD2, MMP2, MMS22L, MN1, MNAT1, MND1, MOB3B, MOXD1, MPDZ, MPPED1, MRFAP1, MSI1, MSRA, MT-ATP6, MT-ATP8, MT-CO1, MT-CO2, MT-CO3, MT-CYB, MT-ND1, MT-ND2, MT-ND3, MT-ND4, MT-ND4L, MT-ND5, MT2A, MTCL1, MTHFD1L, MTMR3, MTMR7, MTR, MTSS2, MXD3, MYL6, MYO10, MYO1E, MYO3A, MYO5C, MYO9B, MYT1L, MZT2A, MZT2B, NAALADL2, NACA, NADK2, NAPEPLD, NAV2, NAV3, NBAS, NCAM2, NCAPD2, NCAPG, NCAPG2, NCAPH, NCKAP5, NCOA1, NCOR2, NDC80, NDRG2, NDUFS5, NEBL, NEDD4, NEDD4L, NEGR1, NEIL3, NEK7, NELL1, NETO1, NETO2, NEUROD2, NEUROD6, NEXMIF, NF1, NFASC, NFIX, NHERF1, NHSL1, NIN, NKAIN1, NKAIN2, NKAIN3, NKD1, NLGN1, NLGN4X, NLK, NLRP1, NNAT, NOL4L, NOTCH3, NOVA1, NPAS3, NR2F1, NR3C1, NR3C2, NRCAM, NRG1, NRG2, NRG3, NRIP1, NRXN1, NRXN2, NSD2, NSF, NSG2, NSMF, NT5DC2, NTM, NTN1, NTN4, NTNG1, NTRK3, NUAK1, NUCKS1, NUCLEOLIN, NUF2, NUP93, NUSAP1, NXN, NXPH1, OIP5, OLIG1, OLIG2, OOEP, OSBPL10, OSBPL1A, OSBPL3, OSBPL6, P2RX7, P4HA1, PACRG, PAFAH1B3, PAK1, PAK3, PAK5, PALM, PARD3, PARD3B, PARG, PARK7, PARP8, PARPBP, PATJ, PAWR, PAX6, PBK, PBX1, PCBP1, PCCA, PCDH10, PCDH11X, PCDH15, PCDH17, PCDH19, PCDH9, PCLO, PCSK1N, PCSK5, PCSK6, PDE10A, PDE1A, PDE1C, PDE3A, PDE3B, PDE4B, PDE4D, PDGFD, PDGFRA, PDGFRB, PDZD2, PEAK1, PEBP1, PEG10, PELI2, PFDN2, PFDN5, PGCKA1, PGM1, PGM2L1, PHACTR1, PHACTR3, PHF21A, PHIP, PHKB, PHLDA1, PHLDB1, PHLPP1, PHYHIPL, PIAS2, PID1, PIK3C2B, PIK3CA, PIK3R1, PIKFYVE, PKIA, PKNOX2, PLCB1, PLCB4, PLCE1, PLCH1, PLD5, PLEKHA2, PLEKHA5, PLEKHA6, PLEKHA7, PLEKHG4B, PLEKHH2, PLOD2, PLPP3, PLPPR1, PLPPR3, PLSCR4, PLXDC2, PLXNA4, PMP22, POLA2, POLD3, POLQ, POU6F2, PPA1, PPA2, PPARA, PPARGC1A, PPDPF, PPFIA2, PPIA, PPM1E, PPM1K, PPP1R12A, PPP1R9A, PPP2R2B, PPP2R5A, PRDM16, PRELID2, PREX1, PRKAR2B, PRKCA, PRKD1, PRKG1, PRKN, PROX1, PRR5L, PRTG, PSD2, PSMG2, PTAR1, PTCH1, PTCHD1, PTMA, PTMS, PTPN13, PTPN14, PTPN4, PTPN9, PTPRA, PTPRD, PTPRE, PTPRF, PTPRG, PTPRT, PTPRZ1, PTTG1, PXDC1, QKI, RAB11FIP4, RAB31, RAB3IP, RAB5A, RAB6B, RABGAP1L, RACGAP1, RACK1, RAD18, RAD21, RAD51AP1, RAD51B, RAD54L, RAI14, RALGAPA1, RALYL, RAMP1, RAN, RANGAP1, RAPGEF4, RASA3, RASSF2, RBFOX1, RBFOX2, RBL1, REEP1, REPS1, RETREG1, REV3L, RFC3, RFTN2, RFX4, RGMA, RGS12, RGS3, RGS6, RGS7, RHOBTB3, RHOJ, RIC1, RIN2, RIPOR2, RIT2, RNASEH2B, RND3, RNF13, RNF150, RNF157, RNF216, RNFT2, ROBO1, ROBO2, ROR1, RORA, RORB, RPL10, RPL10A, RPL11, RPL13, RPL13A, RPL14, RPL15, RPL18, RPL19, RPL21, RPL22, RPL23, RPL23A, RPL24, RPL27, RPL27A, RPL28, RPL29, RPL3, RPL30, RPL32, RPL34, RPL35, RPL35A, RPL36, RPL36AL, RPL37, RPL38, RPL4, RPL41, RPL5, RPL6, RPL7, RPL7A, RPL8, RPLP0, RPLP1, RPLP2, RPS11, RPS12, RPS13, RPS14, RPS15, RPS16, RPS18, RPS19, RPS2, RPS20, RPS23, RPS24, RPS25, RPS27A, RPS3, RPS4X, RPS5, RPS6, RPS6KA2, RPS6KA3, RPS7, RPS8, RPS9, RPSA, RRBP1, RREB1, RRM1, RRM2, RTKN2, RTN1, RTN4, RUBCNL, RUNX1T1, RYBP, RYR3, SAMD4A, SANBR, SASH1, SATB2, SBF2, SBK1, SCARA3, SCD5, SCFD2, SCN1A, SDC2, SDC3, SEMA3A, SEMA3C, SEMA5A, SEMA5B, SEMA6D, SEPHS1, SERF2, SERINC5, SERPINE2, SERPINI2, SESN3, SET, SETBP1, SETD5, SEZ6L, SFMBT2, SFRP1, SFRP2, SGCZ, SGIP1, SGK3, SGMS1, SGO1, SGO2, SH3D19, SH3GL3, SH3GLB1, SH3KBP1, SH3PXD2A, SH3PXD2B, SH3RF1, SH3RF3, SHANK2, SHC3, SHROOM3, SHROOM4, SHTN1, SIK3, SIMC1, SIPA1L1, SIPA1L3, SKA2, SLA, SLC10A7, SLC15A2, SLC1A2, SLC24A3, SLC25A27, SLC26A3, SLC2A13, SLC38A1, SLC38A2, SLC38A6, SLC4A10, SLC4A4, SLC4A8, SLC6A1, SLC6A11, SLC6A9, SLC9A9, SLCO1C1, SLCO3A1, SLCO5A1, SLF2, SLIT2, SMC2, SMC4, SMC5, SMOC1, SNAP23, SNAP91, SNCAIP, SNRPD1, SNTB1, SNTG1, SOAT1, SOD1, SORBS1, SOX1, SOX11, SOX13, SOX4, SPATA6, SPATS2L, SPC24, SPC25, SPECC1, SPIRE1, SPOCK1, SPON1, SPRED1, SPRED2, SPRY2, SPTAN1, SPTBN2, SQLE, SRCIN1, SREBF1, SRGAP2, SRP14, SRRM4, SRSF3, SSBP3, SSX2IP, ST3GAL5, ST6GAL2, ST6GALNAC3, ST8SIA1, ST8SIA2, ST8SIA4, STAC, STARD13, STEAP1B, STIL, STIM2, STK17A, STK3, STK33, STK38L, STMN1, STMN2, STOX1, STOX2, STX6, STXBP6, SUCLG2, SUGP2, SUMF1, SUN2, SUPT3H, SUSD1, SVIL, SWAP70, SYBU, SYNDIG1, SYNE2, SYT1, SYT14, SYT17, TAB2, TACC1, TACC2, TACC3, TAFA1, TAFA2, TANC1, TANC2, TAOK3, TBC1D1, TBC1D12, TBC1D16, TBC1D4, TBC1D9, TCF12, TCF7L1, TCF7L2, TDRD3, TEAD1, TENM1, TENM4, TENT2, TFAP2C, TGFB2, THADA, THSD1, THSD7A, TJP1, TLE2, TLE4, TLK1, TMA7, TMCC3, TMEM117, TMEM131, TMEM132B, TMEM132D, TMEM158, TMEM163, TMEM255A, TMEM47, TMEM51, TMEM63A, TMPO, TMSB10, TMSB4X, TMTC1, TMTC2, TMTC4, TNIK, TNK2, TNRC6B, TNRC6C, TNS1, TOMM7, TOP2A, TOX, TPT1, TPTEP2-CSNK1E, TPX2, TRAK1, TRAPPC12, TRIB2, TRIM2, TRIM36, TRIM9, TRIO, TRIQK, TRIR, TRPS1, TSC22D1, TSPAN12, TSPAN18, TSPAN9, TTK, TUBA1A, TUBA1B, TUBB, TUBB2A, TUBB2B, TUBB4B, TUBB6, TUSC3, TXNIP, TXNRD1, TYRO3, UACA, UBA52, UBB, UBC, UBE2S, UBR3, UCHL1, UNC5D, UNC80, UPF3A, UQCC1, UQCR10, USP24, USP6NL, UST, UTRN, VAT1L, VAV3, VCAN, VEGFA, VEPH1, VIM, VIPR2, VOPP1, VPS13C, VPS35L, VPS54, VPS8, VRK1, VWA8, WASF3, WDR49, WDR62, WDR76, WFDC1, WIPF2, WIPF3, WNK2, WSB1, WSCD1, WWC1, WWOX, WWP1, XKR6, XRCC2, XRRA1, XYLT1, YAP1, YBX1, YWHAE, YWHAZ, ZBTB18, ZBTB20, ZBTB7C, ZCCHC24, ZCCHC7, ZDHHC13, ZDHHC21, ZEB1, ZFAND3, ZFAND6, ZFHX3, ZFHX4, ZFP36L2, ZFPM2, ZFYVE16, ZFYVE9, ZGRF1, ZIC1, ZIC2, ZMAT3, ZNF33B, ZNF367, ZNF385D, ZNF423, ZNF428, ZNF438, ZNF518A, ZNF521, ZNF608, ZNF609, ZNF618, ZNF654, ZNF704, ZNF804A, ZNF827, ZNG1E, ZNRF3
Column: 41467_2022_34975_MOESM4_ESM.xlsx-Supplementary_Data_7-Unnamed_0
Caption: resolve cell type diversity during human prenatal gliogenesis, we generated a snRNA-seq dataset from **1**  Supplementary Data 1-11

Paper: PMC9744747 (part 4 of 6)
